Gene lists read by software from the paper's tables and supplementary files (Rummagene). Names were converted to human gene symbols, whatever the organism studied; row order is not kept.

Genes (16): AGTR2, CCDC112, GMCL1, IFT70A, LDAH, LPO, MAD2L1, NFAM1, NMI, PF4, PRDM14, PSMA8, RDM1, RNF8, TTC4, ZNF677
Column: 12859_2019_Article_3286.nxml--Cytokine_markers
Caption: models. The biomarkers extracted with msPLS are listed with their corresponding loadings in Table **6**  The loadings of the three subsequent LVs extracted by msPLS from the genomic variables of the CLL data setNameNRASCOL6A5FAM47AFAT4PRPF8

Genes (5): COL6A5, FAM47A, FAT4, NRAS, PRPF8
Column: 12859_2019_Article_3286.nxml--Unnamed_4

Paper: PMC6953292
